Source: Rummagene, which extracts columns of genes from supplementary tables. Genes are given as human symbols even where the study used another organism, and not in the table's order.

Genes (1484): AASDHPPT ABCA9 ABCB7 ABCC6 ABCE1 ABCG4 ABHD17C ABITRAM ABLIM1 ABLIM3 ABR ACBD7 ACE ACOT9 ACOX2 ACP1 ACR ACTN2 ACTR3B ACTR6 ADAM15 ADAM22 ADAMTS1 ADAMTS10 ADAMTS2 ADAMTS4 ADAMTS7 ADAMTS8 ADAMTSL4 ADAP2 ADCY4 ADCY7 ADD2 ADGRD1 ADGRE1 ADGRL1 ADNP ADPRM ADSL AGAP2 AGMAT AHCY AHRR AKAP19 AKAP6 AKNA AKT3 ALDH3B1 ALDH7A1 ALG2 ALX4 AMD1 AMIGO2 AMN1 AMOTL2 ANGPT2 ANGPT4 ANKDD1A ANKRD33B ANKS6 ANO4 AP1S2 AP2A1 AP2A2 APELA APEX1 APLN APOBEC3A APOL3 APOLD1 APTX ARAP1 ARAP3 AREG ARG2 ARHGAP17 ARHGAP22 ARHGAP27 ARHGAP29 ARHGEF1 ARHGEF15 ARHGEF17 ARHGEF40 ARHGEF7 ARID3A ARL11 ARMC10 ARPP21 ARRB2 ARRDC2 ARRDC5 ASAP2 ASB13 ASB5 ASB9 ASF1B ASMT ASRGL1 ASTN2 ATOSB ATP10A ATP1A4 ATP6V0C ATP6V1C2 ATP6V1G1 ATXN10 ATXN7L3B AURKA B3GALNT1 B4GALT1 BAHCC1 BARX1 BCAT1 BCCIP BCDIN3D BCL2A1 BCL3 BCL6B BCL9L BEND4 BEST1 BHMT BMERB1 BMP1 BNC1 BORCS8 BPNT1 BRCC3 BRIX1 BTF3 BTK BTNL9 BZW2 C17orf100 C1QA C1QB C1QBP C1QC C1orf74 C2 C2CD4A C3AR1 C3orf38 C5AR1 C5orf15 C8B C8orf88 C9orf85 CA6 CACNA2D3 CACNA2D4 CADM1 CALHM2 CALML3 CAMTA2 CAND1 CAND2 CANT1 CAPN2 CAPN6 CARD10 CARD8 CARNMT1 CASK CASKIN2 CASP10 CASP6 CBX3 CC2D1B CCDC117 CCDC188 CCDC34 CCDC43 CCDC68 CCDC85A CCDC88A CCDC92 CCL13 CCL16 CCL18 CCL2 CCL24 CCN1 CCNA2 CCNB1 CCNB1IP1 CCNB2 CCNC CCNYL1 CCR1 CCT2 CCT3 CCT4 CCT8 CD163 CD163L1 CD180 CD200R1 CD209 CD28 CD300E CD300LB CD33 CD4 CD74 CD84 CD86 CD93 CDC20 CDC25A CDC25B CDC25C CDC37 CDC42BPB CDC45 CDC6 CDCA2 CDCA5 CDCA8 CDH2 CDH24 CDH5 CDHR4 CDK1 CDK11B CDK9 CDKN3 CEBPZ CENPH CENPK CENPM CENPN CENPV CEP55 CERS6 CETN3 CFAP210 CFAP263 CFAP68 CFB CFI CFP CGREF1 CHAC1 CHEK1 CHFR CHML CHRD CHRM3 CHRNA5 CHSY1 CIMIP2A CIROZ CKS2 CLEC10A CLEC4G CLNS1A CLPX CLSTN2 CMIP CMKLR1 CMPK2 CMTM6 CNOT10 CNTD1 CNTLN CNTNAP1 COA7 COIL COL13A1 COL28A1 COL5A1 COL5A3 COL6A1 COL6A2 COLGALT1 COMMD10 COMMD6 COPZ1 CORO6 COXFA4 CPLX1 CPNE8 CPZ CR1 CRCP CREB5 CRIP1 CRIPT CRISP2 CRISPLD1 CRNKL1 CRYM CSE1L CSF1 CSF1R CSF2RB CSGALNACT2 CSKMT CSNK1G3 CSRNP3 CTNNB1 CTNND2 CTSA CTTN CTXND1 CWH43 CXCL13 CXCL5 CXCL6 CYBB CYP24A1 CYP26B1 CYP2S1 CYP39A1 CYP4F12 CYTH1 CYTH4 DAB2 DACH2 DAG1 DAPK1 DAPL1 DARS1 DCAF11 DCAF12 DCHS1 DCT DCTN4 DCX DDAH1 DDX10 DDX60L DEDD DENND3 DENND4B DENR DEPDC1 DEPDC1B DEPTOR DFFA DHRS9 DHX32 DHX38 DIAPH3 DIMT1 DIO2 DIPK1B DIPK2A DKC1 DLEC1 DLG2 DLGAP5 DLL1 DLL4 DMPK DNAAF2 DNAAF4 DNAAF9 DNAJC19 DNASE1L1 DNM1 DNM2 DOCK3 DOCK4 DOCK6 DOCK9 DOK2 DOK3 DPEP3 DPH5 DPY30 DSG2 DTL DUSP1 DUSP11 DYM DYNLT1 DYNLT5 DZIP1L E2F5 EARS2 EBPL ECEL1 ECM1 ECRG4 EDIL3 EEF1A1 EEF1B2 EEF1E1 EFHD1 EFHD2 EFNB3 EGR2 EHD3 EIF2A EIF2S3 EIF3D EIF3E EIF3H EIF3J EIF3L EIF3M ELF4 ELMO1 ELMO2 ELN ELOVL4 EMILIN2 EML3 EMP3 ENDOD1 ENG ENOPH1 ENPP6 EPB41L1 EPB41L3 EPHA7 EPSTI1 ERCC6L ERG ERGIC3 ERLIN2 ESCO1 ESCO2 ETV1 ETV5 EXD2 EXO1 EXOC3L2 EXTL2 F13A1 F2RL1 FADS3 FAIM2 FAM107A FAM111B FAM174B FAM216A FAM219A FANCF FARSB FASTKD2 FBLN2 FBN1 FBXO17 FBXO5 FCER1G FCER2 FCGR2A FCGR2B FCGR2C FCGRT FEM1B FERMT3 FES FEZF2 FGD2 FGD5 FGF8 FGGY FGR FHOD1 FILIP1L FKBP4 FKBP9 FLI1 FLII FLT4 FMNL1 FMNL3 FNDC1 FOLR2 FOXI3 FOXM1 FPR3 FRMD6 FRS2 FRY FTO FXYD7 FZD1 FZD10 GAB3 GABRE GABRR1 GARIN5A GATA2 GBP6 GCNT1 GEMIN6 GFM2 GFRA2 GGCT GGH GIMAP5 GIMAP8 GINS1 GINS2 GINS4 GIPC3 GIPR GIT2 GJA1 GLI1 GLIS2 GLIS3 GMCL1 GMNN GNG7 GNLY GNPNAT1 GOLGA2 GOLPH3L GOT2 GPBP1 GPM6B GPR132 GPR27 GPR4 GPR88 GPSM2 GPSM3 GPX7 GRIA1 GRIK2 GRIN2A GRPEL2 GTF3C4 GTPBP2 GZMK H2AC6 H2BC21 H2BC5 HACD3 HAND2 HASPIN HAT1 HAVCR2 HBG2 HCK HCLS1 HCRTR1 HDAC2 HDAC7 HDC HECTD3 HEG1 HENMT1 HEPH HHEX HIF3A HK3 HLA-DMB HLA-F HLX HMCN2 HMGB3 HMMR HMOX1 HNRNPA1L3 HNRNPC HOMER1 HOXB3 HOXB4 HOXB5 HOXB6 HOXB9 HOXC13 HOXC6 HPCAL1 HPGDS HPSE HPX HRCT1 HRH2 HS3ST1 HSBP1 HSCB HSD11B1 HSF2BP HSPA6 HSPD1 HSPG2 HYAL2 HYLS1 ICAM1 ID4 IFFO1 IFI16 IFI44 IFI44L IFT46 IFT56 IGFN1 IGSF3 IGSF5 IL10RA IL12RB2 IL17B IL18R1 IL1R1 IL22RA2 IL2RA ILF2 IMMP1L IMPA2 IMPDH2 INCA1 INF2 ING4 INHBB INIP INPP1 INPP5D INPP5E INSYN1 INSYN2B IQSEC2 IRAG2 IRAK1BP1 IRF5 ISG20L2 ITGA1 ITGA5 ITGAM ITGB2 ITGB3 ITGB3BP ITPR2 IZUMO1 JCHAIN JPT2 KATNAL2 KBTBD6 KBTBD7 KCNA2 KCNAB2 KCNH4 KCNJ1 KCNJ13 KCNJ5 KCNMA1 KCNMB2 KCNQ1 KCNQ5 KCP KCTD10 KCTD12 KCTD3 KIAA1191 KIAA1210 KIAA1586 KIAA1614 KIF11 KIF1C KIF26A KIF4A KIFC3 KLF4 KLHL9 KRT77 KSR1 L3MBTL4 LAIR2 LAMP2 LAMP5 LAMTOR3 LAPTM4B LARS1 LCAT LCLAT1 LCMT1 LCN10 LCP2 LDLRAD3 LGI2 LGMN LHCGR LHFPL2 LHX6 LILRA2 LILRA6 LILRB2 LILRB3 LILRB4 LILRB5 LIMA1 LIN9 LIPC LMNB1 LOXL3 LPAR3 LPCAT4 LPO LRRC23 LRRC25 LRRC32 LRRC3B LRRC4 LRRC42 LRRC75A LRRC8D LSM5 LYPD1 LYPLA1 LYVE1 LZTFL1 M1AP MAB21L3 MAD2L1 MAFG MAFK MAG MAGEB4 MAGT1 MAL2 MAN2A2 MAN2B1 MANEAL MAP2K6 MAP3K10 MAP3K3 MAP3K6 MAP3K8 MAP4 MAPK11 MAPK12 MAPK7 MAPRE3 MARCKSL1 MARCO MARS2 MCF2L MCM4 MCOLN1 MCTP1 MCTS1 MEAF6 MECOM MED15 MEF2A MEF2D MELK MEPE METTL16 METTL6 MFGE8 MIA2 MIDEAS MIMS2 MIS18A MKNK1 MLF1 MMACHC MMP10 MMP13 MMP16 MMP3 MMRN2 MND1 MNS1 MOB3C MOCS3 MPEG1 MPL MPP1 MPPE1 MPZL1 MRC1 MRO MRPL3 MRPL30 MRPL42 MRPL45 MRPL48 MRPL50 MRPL9 MRPS27 MRPS30 MRPS31 MRPS33 MRPS35 MRPS9 MRTO4 MS4A14 MS4A4A MS4A4E MS4A6A MS4A6E MS4A7 MSH2 MSH6 MSL2 MSR1 MTA2 MTHFD2 MTIF2 MUC4 MVP MX1 MXD4 MYBL2 MYBPC3 MYC MYNN MYO1F MYO5A MYO7A MYO7B NANS NAP1L1 NARS2 NCAM1 NCAPD2 NCF2 NCF4 NCKAP1L NCKAP5L NDC1 NDC80 NDEL1 NECAB1 NECAB2 NEK2 NEK3 NEO1 NETO2 NFAM1 NHERF4 NIFK NIPSNAP1 NKAPD1 NKRF NLRC4 NLRC5 NLRP1 NLRP3 NMD3 NMU NOA1 NOD1 NOG NOL11 NOLC1 NONO NOP58 NOS1 NOS3 NOTCH1 NOTCH4 NOVA1 NOVA2 NPL NPLOC4 NPM1 NPM3 NPR2 NPY2R NR4A3 NREP NRROS NTAQ1 NUAK1 NUDCD1 NUMBL NUP35 NUP37 NUP88 NUS1 NUSAP1 NXF3 NXT2 NYNRIN OAT ODAD2 OLA1 OPN3 OPRPN ORC5 OSTC OTOA PABPC1 PACS2 PAICS PALB2 PANK1 PAPSS1 PARD3 PARD6G PARPBP PARS2 PBK PBX4 PCDHB6 PCGF2 PCLAF PCNA PCSK6 PDE2A PDE4A PDE8A PDGFB PDLIM2 PDSS1 PEAR1 PEBP4 PEMT PEX11B PEX13 PEX7 PFDN4 PHACTR1 PHF14 PHLDA1 PHLDB1 PIANP PIEZO1 PIGN PIGU PIGZ PIK3R5 PIM1 PIM3 PIMREG PIP5K1C PITPNM2 PIWIL4 PKN3 PKP2 PLBD2 PLCB3 PLCD1 PLD5 PLEK PLEKHF2 PLEKHG2 PLEKHG5 PLEKHM1 PLEKHM2 PLEKHO2 PLOD3 PLP1 PLPP6 PLTP PLVAP PLXNA2 PLXND1 PML PMPCB PNMA3 PNPLA2 POC1A POC1B POLB POLE3 POLR1B POLR1E POLR2D POLR3C PORCN POU6F1 PPA2 PPAT PPIA PPP1R12C PPP1R15A PPP1R18 PPP1R9B PPP2R5B PRAME PRDM16 PRDM6 PRG4 PRIM1 PRMT5 PRMT6 PRND PROK2 PRPF4 PRPS2 PRR11 PRSS21 PRSS36 PRSS51 PRUNE1 PSMA5 PSPC1 PTAFR PTGDR PTGIR PTPN5 PTPRB PTPRM PTPRS PUM3 PXDC1 PXN PXYLP1 PYCR1 PZP RAB11FIP1 RAB31 RAB35 RAB38 RAB39B RAB3C RAB3D RACGAP1 RACK1 RALGAPA2 RAN RAP2B RAPGEF1 RAPGEF3 RAPGEF5 RASA3 RASA4 RASGRP2 RASGRP4 RASSF4 RBBP4 RBM18 RBMS1 RBMS2 RBPMS RCC1 RCHY1 RCN2 RCN3 RDH11 REELD1 RELN RELT RENBP RERE RFT1 RGMB RGS11 RHNO1 RIOK1 RIOX2 RIPK3 RIPOR1 RIPOR3 RLIG1 RNASE13 RNF121 RNF144B ROBO4 RP1 RPA3 RPF2 RPL10A RPL11 RPL12 RPL13A RPL14 RPL15 RPL18A RPL21 RPL22 RPL22L1 RPL23 RPL23A RPL24 RPL26 RPL27 RPL31 RPL32 RPL34 RPL35A RPL37 RPL37A RPL38 RPL39 RPL4 RPL41 RPL5 RPL6 RPL7 RPL7A RPL7L1 RPL9 RPLP0 RPP40 RPS11 RPS12 RPS13 RPS14 RPS15A RPS18 RPS19 RPS21 RPS23 RPS24 RPS25 RPS27 RPS27A RPS29 RPS3 RPS3A RPS4X RPS5 RPS6 RPS6KA2 RPS6KA3 RPS6KA4 RPS7 RPS8 RPSA RRM2 RSL1D1 RSL24D1 RTN4IP1 RUSC2 RUVBL1 RXYLT1 SAA2 SAA4 SACK1A SACK1D SAMD13 SAMD14 SAMD4A SAMD5 SAMSN1 SASH1 SAV1 SBK3 SCAMP1 SCARF1 SCG5 SCHIP1 SCN1B SCN9A SCOC SEC16B SEC61A1 SEH1L SEMA3G SEMA5A SEMA5B SEMA6B SENP8 SERP1 SERPINA12 SERPINA5 SERPINI1 SESN3 SETD1B SEZ6L SF3B3 SFRP1 SFTPA2 SFXN2 SFXN3 SGO1 SH2B3 SH2D3C SH3BGR SHANK1 SHANK3 SHC1 SHC4 SHCBP1 SHE SHISAL1 SHMT2 SHQ1 SHROOM4 SIGLEC1 SIGLEC11 SIGLEC7 SIGLEC9 SIRPB2 SKA1 SKA3 SKIL SLAIN1 SLC12A1 SLC12A4 SLC15A3 SLC22A12 SLC24A4 SLC27A3 SLC27A5 SLC2A3 SLC2A9 SLC30A9 SLC31A1 SLC35B2 SLC35D4 SLC35E3 SLC37A2 SLC39A10 SLC39A12 SLC39A13 SLC39A9 SLC41A3 SLC44A3 SLC46A3 SLC48A1 SLC5A4 SLC68A1 SLC6A1 SLC8B1 SLCO2B1 SLCO3A1 SLCO4A1 SLITRK2 SMAD3 SMAD6 SMARCC1 SMC1B SMIM35 SMIM8 SMTN SNAP25 SNCAIP SNED1 SNRPD1 SNRPD2 SNRPD3 SNRPE SNX21 SNX22 SNX31 SOCS3 SOCS6 SORBS3 SORCS1 SOX13 SOX4 SPAG17 SPAST SPC25 SPECC1 SPI1 SPNS2 SPOCD1 SPTAN1 SPTBN4 SPTSSA SQLE SRGAP2 SRP72 SRPRB SRPX2 SRSF3 SSR2 SSR3 SSX2IP ST8SIA2 STAB1 STARD8 STARD9 STEAP1B STING1 STK10 STK26 STMN1 STT3A STT3B STUM STX2 STX4 SUCO SULT1C2 SUN1 SUV39H2 SYN2 SYNDIG1L SYNJ1 SYNPO SYT13 TADA1 TAF4B TAF9 TAL1 TAMALIN TANGO2 TAOK2 TATDN1 TBC1D7 TBCD TBKBP1 TBX2 TCEAL5 TCEAL7 TCF7L1 TCHH TCIRG1 TCTN3 TDP1 TENT5C TFAM TFB2M TFE3 TFEC TFF3 TGFA TGFB1 TGIF2 THAP1 THAP10 THEMIS2 THG1L THNSL1 THSD7A TICRR TIE1 TIFA TIGD2 TIMM8A TIMM9 TINAGL1 TIPIN TIPRL TLCD1 TLE2 TM6SF1 TMC6 TMED2 TMED3 TMEM106C TMEM108 TMEM123 TMEM130 TMEM132B TMEM150B TMEM158 TMEM185B TMEM214 TMEM233 TMEM255B TMEM273 TMEM41A TMEM44 TMEM59L TMEM68 TMEM69 TMEM74B TMEM87A TMEM9 TMEM94 TMEM97 TMIGD3 TMPO TNFAIP2 TNFRSF1B TNFRSF25 TNFSF14 TNFSF8 TNNT1 TNS2 TNS3 TNXB TOM1L1 TOMM20 TOP2A TOR4A TOX2 TP53I13 TPMT TPO TPRKB TPSD1 TPT1 TRDN TRIAP1 TRIL TRIM4 TRIM50 TRIM7 TRIM8 TRIP10 TRIP13 TRMT10C TRMT5 TRMT61B TRNP1 TRPV2 TRUB2 TSC22D1 TSPAN1 TTC19 TTC27 TTC7A TTC9 TTK TTN TUSC3 TWNK TXNDC16 TXNL4B TYMP TYMS TYROBP UBE2C UBE2T UBE2Z UCK2 UHRF1 UMPS UNC119B UNC5B UNC5D UPP1 UPP2 USF2 USH1C USHBP1 UTP11 UTP14A UTP18 UXT VASH1 VAT1L VAV1 VENTX VNN1 VSIG10 VSIG4 VSNL1 WAS WDFY4 WDR12 WDR3 WDR76 WDR89 WLS WNT4 WNT5B XBP1 YAE1 YARS2 YEATS4 YIPF4 YTHDF2 ZBED8L ZBTB33 ZBTB47 ZBTB6 ZC2HC1C ZCCHC7 ZFAT ZFP1 ZFP36 ZFP82 ZMIZ1 ZMYND12 ZNF117 ZNF136 ZNF14 ZNF16 ZNF181 ZNF22 ZNF227 ZNF239 ZNF253 ZNF254 ZNF268 ZNF277 ZNF385A ZNF385D ZNF420 ZNF425 ZNF449 ZNF492 ZNF552 ZNF576 ZNF586 ZNF607 ZNF614 ZNF627 ZNF644 ZNF681 ZNF697 ZNF829 ZNF830 ZNF843 ZNHIT3 ZWINT
Column: 13148_2022_1239_MOESM1_ESM.xlsx-Table_S2-Unnamed_1
Caption: epigenetic differences linked with BC risk, we analyzed cancer-free breast tissue cores donated by **1**  Additional file 1. It includes subjects demographics and raw data in form of tables

Genes (1538): AASDHPPT ABCA9 ABCB7 ABCC6 ABCE1 ABCG4 ABHD17C ABITRAM ABLIM1 ABLIM3 ABR ACBD7 ACE ACOT9 ACOX2 ACP1 ACR ACTN2 ACTR3B ACTR6 ADAM15 ADAM22 ADAMTS1 ADAMTS10 ADAMTS2 ADAMTS4 ADAMTS7 ADAMTS8 ADAMTSL4 ADAP2 ADCY4 ADCY7 ADD2 ADGRD1 ADGRE1 ADGRE3 ADGRL1 ADNP ADPRM ADSL AGAP2 AGMAT AHCY AHRR AKAP19 AKAP6 AKNA AKT3 ALB ALDH3B1 ALDH7A1 ALG2 ALOX15B ALX4 AMD1 AMIGO2 AMN1 AMOTL2 ANGPT2 ANGPT4 ANKDD1A ANKRD33B ANKS6 ANO4 AP1S2 AP2A1 AP2A2 APELA APEX1 APLN APOBEC3A APOL3 APOLD1 APTX ARAP1 ARAP3 AREG ARG2 ARHGAP17 ARHGAP22 ARHGAP27 ARHGAP29 ARHGEF1 ARHGEF15 ARHGEF17 ARHGEF40 ARHGEF7 ARID3A ARL11 ARMC10 ARPC1B ARPP21 ARRB2 ARRDC2 ARRDC5 ASAP2 ASB13 ASB5 ASB9 ASF1B ASMT ASRGL1 ASTN2 ATOSB ATP10A ATP1A4 ATP2B2 ATP6V0C ATP6V1C2 ATP6V1G1 ATXN10 ATXN7L3B AURKA B3GALNT1 B4GALNT2 B4GALT1 BAHCC1 BARX1 BATF2 BCAT1 BCCIP BCDIN3D BCL2A1 BCL3 BCL6B BCL9L BEND4 BEST1 BHMT BMERB1 BMP1 BNC1 BORCS8 BPNT1 BRCC3 BRIX1 BTF3 BTK BTN1A1 BTNL9 BZW2 C17orf100 C1QA C1QB C1QBP C1QC C1orf74 C2 C2CD4A C3AR1 C3orf38 C5AR1 C5orf15 C8B C8orf88 C9orf85 CA6 CACNA2D3 CACNA2D4 CADM1 CALHM2 CALML3 CAMTA2 CAND1 CAND2 CANT1 CAPN2 CAPN6 CARD10 CARD8 CARNMT1 CASK CASKIN2 CASP10 CASP6 CBX3 CC2D1B CCDC117 CCDC13 CCDC141 CCDC188 CCDC34 CCDC43 CCDC68 CCDC85A CCDC88A CCDC92 CCL13 CCL16 CCL18 CCL2 CCL24 CCN1 CCNA2 CCNB1 CCNB1IP1 CCNB2 CCNC CCNYL1 CCR1 CCT2 CCT3 CCT4 CCT8 CD163 CD163L1 CD180 CD200R1 CD207 CD209 CD28 CD300E CD300LB CD33 CD4 CD68 CD74 CD84 CD86 CD93 CDC20 CDC25A CDC25B CDC25C CDC37 CDC42BPB CDC45 CDC6 CDCA2 CDCA5 CDCA8 CDH2 CDH24 CDH5 CDHR4 CDK1 CDK11B CDK9 CDKN3 CEBPZ CENPH CENPK CENPM CENPN CENPV CEP55 CERS6 CETN3 CFAP210 CFAP263 CFAP68 CFB CFI CFP CGREF1 CHAC1 CHEK1 CHFR CHML CHRD CHRM3 CHRNA5 CHSY1 CIMIP2A CIROZ CKS2 CLEC10A CLEC4E CLEC4G CLNS1A CLPX CLSTN2 CMIP CMKLR1 CMPK2 CMTM2 CMTM6 CNOT10 CNTD1 CNTLN CNTNAP1 COA7 COIL COL13A1 COL28A1 COL5A1 COL5A3 COL6A1 COL6A2 COLGALT1 COMMD10 COMMD6 COPZ1 CORO6 COXFA4 CPA6 CPLX1 CPNE8 CPZ CR1 CRCP CREB5 CRIP1 CRIPT CRISP2 CRISPLD1 CRNKL1 CRYM CSE1L CSF1 CSF1R CSF2RB CSGALNACT2 CSKMT CSN2 CSN3 CSNK1G3 CSRNP3 CTNNB1 CTNND2 CTSA CTTN CTXND1 CWH43 CXCL13 CXCL5 CXCL6 CXCR1 CXCR2 CYBB CYP24A1 CYP26B1 CYP2S1 CYP39A1 CYP4A11 CYP4F12 CYP4F3 CYP4F8 CYTH1 CYTH4 DAB2 DACH2 DAG1 DAPK1 DAPL1 DARS1 DCAF11 DCAF12 DCHS1 DCT DCTN4 DCX DDAH1 DDX10 DDX60L DEDD DENND3 DENND4B DENR DEPDC1 DEPDC1B DEPTOR DFFA DHRS9 DHX32 DHX38 DIAPH3 DIMT1 DIO2 DIPK1B DIPK2A DKC1 DLEC1 DLG2 DLGAP5 DLL1 DLL4 DMPK DNAAF2 DNAAF4 DNAAF9 DNAJC19 DNASE1L1 DNM1 DNM2 DOCK3 DOCK4 DOCK6 DOCK9 DOK2 DOK3 DPEP3 DPH5 DPY30 DSG2 DTL DUSP1 DUSP11 DYM DYNLT1 DYNLT5 DZIP1L E2F5 EARS2 EBPL ECEL1 ECM1 ECRG4 EDIL3 EEF1A1 EEF1B2 EEF1E1 EFHD1 EFHD2 EFNB3 EGFL7 EGR2 EHD3 EIF2A EIF2S3 EIF3D EIF3E EIF3H EIF3J EIF3L EIF3M ELF4 ELMO1 ELMO2 ELN ELOVL4 EMILIN2 EML3 EMP3 ENDOD1 ENG ENOPH1 ENPP6 EPB41L1 EPB41L3 EPHA7 EPSTI1 ERCC6L EREG ERG ERGIC3 ERLIN2 ESCO1 ESCO2 ETV1 ETV5 EXD2 EXO1 EXOC3L2 EXTL2 F13A1 F2RL1 FADS3 FAIM2 FAM107A FAM111B FAM174B FAM216A FAM219A FANCF FARSB FASTKD2 FBLN2 FBN1 FBXO17 FBXO5 FCER1G FCER2 FCGR2A FCGR2B FCGRT FEM1B FERMT3 FES FEZF2 FGD2 FGD5 FGF8 FGGY FGR FHOD1 FILIP1L FKBP4 FKBP9 FLI1 FLII FLT4 FMNL1 FMNL3 FNDC1 FOLR2 FOXI3 FOXM1 FPR1 FPR2 FPR3 FRMD6 FRS2 FRY FTO FXYD7 FZD1 FZD10 GAB3 GABRE GABRR1 GARIN5A GATA2 GBP1 GBP6 GCNT1 GEMIN6 GFM2 GFRA2 GGCT GGH GIMAP5 GIMAP8 GINS1 GINS2 GINS4 GIPC3 GIPR GIT2 GJA1 GLI1 GLIS2 GLIS3 GMCL1 GMNN GNG7 GNLY GNPNAT1 GOLGA2 GOLPH3L GOT2 GPBP1 GPM6B GPR132 GPR27 GPR4 GPR88 GPSM2 GPSM3 GPX7 GRIA1 GRIK2 GRIN2A GRPEL2 GTF3C4 GTPBP2 GZMK H2AC6 H2BC21 H2BC5 HACD3 HAND2 HASPIN HAT1 HAVCR2 HBD HBG2 HCK HCLS1 HCRTR1 HDAC2 HDAC7 HDC HECTD3 HEG1 HENMT1 HEPH HHEX HIF3A HK3 HLA-DMB HLA-F HLX HMCN2 HMGB3 HMMR HMOX1 HNRNPA1L3 HNRNPC HOMER1 HOXB3 HOXB4 HOXB5 HOXB6 HOXB9 HOXC13 HOXC6 HPCAL1 HPGD HPGDS HPSE HPX HRCT1 HRH2 HS3ST1 HSBP1 HSCB HSD11B1 HSF2BP HSPA6 HSPD1 HSPG2 HYAL2 HYLS1 ICAM1 ID4 IFFO1 IFI16 IFI44 IFI44L IFT46 IFT56 IFT70B IGFN1 IGSF3 IGSF5 IL10RA IL12RB2 IL17B IL18R1 IL1R1 IL22RA2 IL2RA ILF2 IMMP1L IMPA2 IMPDH2 INCA1 INF2 ING4 INHBB INIP INPP1 INPP5D INPP5E INSYN1 INSYN2B IQSEC2 IRAG2 IRAK1BP1 IRF5 ISG20L2 ITGA1 ITGA5 ITGAM ITGB2 ITGB3 ITGB3BP ITPR2 IZUMO1 JCHAIN JPT2 KATNAL2 KBTBD6 KBTBD7 KCNA2 KCNAB2 KCNH4 KCNJ1 KCNJ13 KCNJ5 KCNMA1 KCNMB2 KCNQ1 KCNQ5 KCP KCTD10 KCTD12 KCTD3 KIAA1191 KIAA1210 KIAA1586 KIAA1614 KIF11 KIF1C KIF26A KIF4A KIFC3 KLF4 KLHL9 KRT77 KSR1 L3MBTL4 LAIR2 LALBA LAMP2 LAMP5 LAMTOR3 LAPTM4B LARS1 LCAT LCLAT1 LCMT1 LCN10 LCP2 LDLRAD3 LGI2 LGMN LHCGR LHFPL2 LHX6 LILRA2 LILRA6 LILRB2 LILRB3 LILRB4 LILRB5 LIMA1 LIN9 LINC02798 LIPC LMNB1 LOC124900286 LOXL3 LPAR3 LPCAT4 LPO LRRC23 LRRC25 LRRC32 LRRC3B LRRC4 LRRC42 LRRC75A LRRC8D LSM5 LYL1 LYPD1 LYPLA1 LYVE1 LZTFL1 M1AP MAB21L3 MAD2L1 MAFG MAFK MAG MAGEB4 MAGT1 MAL2 MAN2A2 MAN2B1 MANEAL MAP2K6 MAP3K10 MAP3K3 MAP3K6 MAP3K8 MAP4 MAPK11 MAPK12 MAPK7 MAPRE3 MARCHF2 MARCKSL1 MARCO MARS2 MCF2L MCM4 MCOLN1 MCTP1 MCTS1 MEAF6 MECOM MED15 MEF2A MEF2D MEFV MELK MEPE METTL16 METTL6 MFGE8 MIA2 MIDEAS MIMS2 MIS18A MKNK1 MLF1 MMACHC MMP10 MMP13 MMP16 MMP3 MMRN2 MND1 MNS1 MOB3C MOCS3 MPEG1 MPL MPP1 MPPE1 MPZL1 MRC1 MRO MRPL3 MRPL30 MRPL42 MRPL45 MRPL48 MRPL50 MRPL9 MRPS27 MRPS30 MRPS31 MRPS33 MRPS35 MRPS9 MRTO4 MS4A14 MS4A4A MS4A4E MS4A6A MS4A6E MS4A7 MSH2 MSH6 MSL2 MSMO1 MSR1 MTA2 MTHFD2 MTIF2 MUC4 MVP MX1 MXD4 MYBL2 MYBPC3 MYC MYNN MYO1F MYO5A MYO7A MYO7B NANS NAP1L1 NARS2 NCAM1 NCAPD2 NCF2 NCF4 NCKAP1L NCKAP5L NDC1 NDC80 NDEL1 NECAB1 NECAB2 NEK2 NEK3 NEO1 NETO2 NFAM1 NFE2 NHERF4 NIFK NIPSNAP1 NKAPD1 NKRF NLRC4 NLRC5 NLRP1 NLRP12 NLRP3 NMD3 NMU NOA1 NOD1 NOG NOL11 NOLC1 NONO NOP58 NOS1 NOS3 NOTCH1 NOTCH4 NOVA1 NOVA2 NPL NPLOC4 NPM1 NPM3 NPR2 NPY2R NR4A3 NREP NRROS NTAQ1 NUAK1 NUDCD1 NUMBL NUP35 NUP37 NUP88 NUPR2 NUS1 NUSAP1 NXF3 NXT2 NYNRIN OAT ODAD2 OLA1 OPN3 OPRPN ORC5 OSTC OTOA PABPC1 PACS2 PADI4 PAICS PALB2 PANK1 PAPSS1 PARD3 PARD6G PARPBP PARS2 PBK PBX4 PCDHB6 PCGF2 PCLAF PCNA PCSK6 PDE2A PDE4A PDE8A PDGFB PDLIM2 PDSS1 PEAR1 PEBP4 PEMT PEX11B PEX13 PEX7 PFDN4 PHACTR1 PHF14 PHLDA1 PHLDB1 PHOSPHO1 PIANP PIEZO1 PIGN PIGU PIGZ PIK3R5 PIM1 PIM3 PIMREG PIP5K1C PITPNM2 PIWIL4 PKN3 PKP2 PLBD2 PLCB3 PLCD1 PLD5 PLEK PLEKHF2 PLEKHG2 PLEKHG5 PLEKHM1 PLEKHM2 PLEKHO2 PLOD3 PLP1 PLPP6 PLTP PLVAP PLXNA2 PLXND1 PML PMPCB PNLDC1 PNMA3 PNPLA2 POC1A POC1B POLB POLE3 POLR1B POLR1E POLR2D POLR3C PORCN POU6F1 PPA2 PPAT PPIA PPP1R12C PPP1R15A PPP1R18 PPP1R9B PPP2R5B PRAME PRDM16 PRDM6 PRG4 PRIM1 PRMT5 PRMT6 PRND PROK2 PRPF4 PRPS2 PRR11 PRSS21 PRSS36 PRSS51 PRUNE1 PSMA5 PSPC1 PTAFR PTGDR PTGIR PTPN5 PTPRB PTPRM PTPRS PUM3 PXDC1 PXN PXYLP1 PYCR1 PZP RAB11FIP1 RAB31 RAB35 RAB38 RAB39B RAB3C RAB3D RACGAP1 RACK1 RALGAPA2 RAN RAP2B RAPGEF1 RAPGEF3 RAPGEF5 RASA3 RASA4 RASGRP2 RASGRP4 RASSF4 RBBP4 RBM18 RBMS1 RBMS2 RBPMS RCC1 RCHY1 RCN2 RCN3 RDH11 REELD1 RELN RELT RENBP RERE RFT1 RGMB RGS11 RHNO1 RIOK1 RIOX2 RIPK3 RIPOR1 RIPOR3 RLIG1 RNASE13 RNF121 RNF144B ROBO4 RP1 RPA3 RPF2 RPL10A RPL11 RPL12 RPL13A RPL14 RPL15 RPL18A RPL21 RPL22 RPL22L1 RPL23 RPL23A RPL24 RPL26 RPL27 RPL31 RPL32 RPL34 RPL35A RPL37 RPL37A RPL38 RPL39 RPL4 RPL41 RPL5 RPL6 RPL7 RPL7A RPL7L1 RPL9 RPLP0 RPP40 RPS11 RPS12 RPS13 RPS14 RPS15A RPS18 RPS19 RPS21 RPS23 RPS24 RPS25 RPS27 RPS27A RPS29 RPS3 RPS3A RPS4X RPS5 RPS6 RPS6KA2 RPS6KA3 RPS6KA4 RPS7 RPS8 RPSA RRM2 RSL1D1 RSL24D1 RTN4IP1 RUSC2 RUVBL1 RXYLT1 S100A8 S100A9 SAA2 SAA4 SACK1A SACK1D SAMD13 SAMD14 SAMD4A SAMD5 SAMSN1 SASH1 SAV1 SBK3 SCAMP1 SCARF1 SCG5 SCHIP1 SCN1B SCN9A SCOC SEC16B SEC61A1 SEH1L SELL SEMA3G SEMA5A SEMA5B SEMA6B SENP8 SEPTIN8 SERP1 SERPINA12 SERPINA5 SERPINI1 SESN3 SETD1B SEZ6L SF3B3 SFRP1 SFTPA2 SFXN2 SFXN3 SGO1 SH2B3 SH2D3C SH3BGR SHANK1 SHANK3 SHC1 SHC4 SHCBP1 SHE SHISAL1 SHLD3 SHMT2 SHQ1 SHROOM4 SIGLEC1 SIGLEC11 SIGLEC16 SIGLEC7 SIGLEC9 SIRPB2 SKA1 SKA3 SKIL SLAIN1 SLC11A1 SLC12A1 SLC12A4 SLC15A3 SLC22A12 SLC24A4 SLC27A3 SLC27A5 SLC2A3 SLC2A9 SLC30A9 SLC31A1 SLC35B2 SLC35D4 SLC35E3 SLC37A2 SLC39A10 SLC39A12 SLC39A13 SLC39A9 SLC41A3 SLC44A3 SLC46A3 SLC48A1 SLC5A4 SLC68A1 SLC6A1 SLC8B1 SLCO2B1 SLCO3A1 SLCO4A1 SLITRK2 SMAD3 SMAD6 SMARCC1 SMC1B SMCO3 SMIM35 SMIM8 SMTN SNAP25 SNCAIP SNED1 SNRPD1 SNRPD2 SNRPD3 SNRPE SNX21 SNX22 SNX31 SOCS3 SOCS6 SORBS3 SORCS1 SOX13 SOX4 SPAG17 SPAST SPC25 SPECC1 SPI1 SPNS2 SPOCD1 SPTAN1 SPTBN4 SPTSSA SQLE SRD5A1 SRGAP2 SRP72 SRPRB SRPX2 SRSF3 SSR2 SSR3 SSX2IP ST8SIA2 STAB1 STARD8 STARD9 STEAP1B STING1 STK10 STK26 STMN1 STT3A STT3B STUM STX2 STX4 SUCO SULT1C2 SUN1 SUV39H2 SYN2 SYNDIG1L SYNJ1 SYNPO SYT13 TADA1 TAF4B TAF9 TAL1 TAMALIN TANGO2 TAOK2 TATDN1 TBCD TBKBP1 TBX2 TCEAL5 TCEAL7 TCF7L1 TCHH TCIRG1 TCTN3 TDP1 TENT5C TFAM TFB2M TFE3 TFEC TFF3 TGFA TGFB1 TGIF2 THAP1 THAP10 THEMIS2 THG1L THNSL1 THSD7A TICRR TIE1 TIFA TIGD2 TIMM8A TIMM9 TINAGL1 TIPIN TIPRL TLCD1 TLE2 TM6SF1 TMC6 TMED2 TMED3 TMEM106C TMEM108 TMEM123 TMEM130 TMEM132B TMEM150B TMEM158 TMEM185B TMEM214 TMEM233 TMEM255B TMEM273 TMEM41A TMEM44 TMEM59L TMEM68 TMEM69 TMEM74B TMEM87A TMEM9 TMEM94 TMEM97 TMIGD3 TMPO TNFAIP2 TNFRSF17 TNFRSF1B TNFRSF25 TNFSF14 TNFSF8 TNNT1 TNS2 TNS3 TNXB TOM1L1 TOMM20 TOP2A TOR4A TOX2 TP53I13 TPMT TPO TPRKB TPSAB1 TPSD1 TPT1 TRDN TREM1 TRIAP1 TRIL TRIM4 TRIM50 TRIM7 TRIM8 TRIP10 TRIP13 TRMT10C TRMT5 TRMT61B TRNP1 TRPV2 TRUB2 TSC22D1 TSPAN1 TTC19 TTC27 TTC7A TTC9 TTK TTN TUSC3 TWNK TXNDC16 TXNL4B TYMP TYMS TYROBP UBE2C UBE2T UBE2Z UCK2 UGT2B11 UHRF1 UMPS UNC119B UNC5B UNC5D UPP1 UPP2 USF2 USH1C USHBP1 UTP11 UTP14A UTP18 UXT VASH1 VAT1L VAV1 VENTX VNN1 VSIG10 VSIG4 VSNL1 WAS WDFY4 WDR12 WDR3 WDR76 WDR89 WLS WNT4 WNT5B XBP1 YAE1 YARS2 YEATS4 YIPF4 YTHDF2 ZBED8L ZBTB33 ZBTB47 ZBTB6 ZC2HC1C ZCCHC7 ZFAT ZFP1 ZFP36 ZFP82 ZMIZ1 ZMYND12 ZNF136 ZNF14 ZNF16 ZNF181 ZNF22 ZNF227 ZNF239 ZNF253 ZNF254 ZNF268 ZNF277 ZNF385A ZNF385D ZNF420 ZNF425 ZNF449 ZNF492 ZNF552 ZNF576 ZNF586 ZNF607 ZNF614 ZNF627 ZNF644 ZNF681 ZNF697 ZNF829 ZNF830 ZNF843 ZNF883 ZNHIT3 ZWINT
Column: 13148_2022_1239_MOESM1_ESM.xlsx-Table_S4-Table_S4_Differential_expression_analysis_in_either_high-_average-risk_or_all_samples_in_relation_to_racial_background_and_menopausal_status
Caption: epigenetic differences linked with BC risk, we analyzed cancer-free breast tissue cores donated by **1**  Additional file 1. It includes subjects demographics and raw data in form of tables

Paper: PMC8830042 (part 1 of 3)
